Source: Rummagene, which extracts columns of genes from supplementary tables. Genes are given as human symbols even where the study used another organism, and not in the table's order.

Genes (5): LPAR1, BMPR1A, DPP4, MT-CO2, PCSK9
Column: fcvm-05-00021.nxml--Molecular_Targets
Caption: immune cells, VECs and VICs. As a result, putative molecular targets with available treatments (**Table 1**)  Putative available therapeutic treatments and molecular targets that might affect the pathophysiology of CAVD. In brackets, species where the drug effect has been reportedApo(a)PCSK9HMG-CoA reductaseLPAR1DPP4BMPR1ACOX2

Paper: PMC5862098
